Paper: PMC11793105
Source: Rummagene, which extracts columns of genes from supplementary tables. Genes are given as human symbols even where the study used another organism, and not in the table's order.

Column: NIHMS2043742-supplement-Supp_Tables.xlsx-Table_S4-Unnamed_4
Genes (404): ABCB4, ABCB6, ABCE1, ACSL5, ACTA1, ACTB, ADA, ADA2, ADD1, ADD2, ADSL, ADSS2, AHCY, AHSA1, AIFM1, AK1, AKR7A2, AMT, ANK1, ANK2, AP1M1, APEH, APOA1, APOA5, APP, AQP1, AQR, ARF1, ARFGAP1, ATP2B4, ATP5F1A, BANF1, BCAM, BCKDHA, BDP1, BLVRB, BSG, C3, C4B, CA1, CALR, CAPNS1, CAT, CCL19, CCL4, CCT2, CCT3, CCT4, CCT5, CCT6A, CCT7, CCT8, CD59, CDC42, CDC5L, CELF2, CETN2, CFL1, CHAF1A, CHD1, CISD2, CLDN1, CLTC, COX6A1, CS, CSE1L, CTPS1, CTSK, CYB5R3, CYBRD1, CYGB, CYP19A1, DBT, DDX17, DDX19B, DDX39B, DDX60, DHODH, DHX15, DHX57, DHX9, DKC1, DMTN, DOK7, DSG1, EEF1A1, EFTUD2, EGLN2, EIF3A, EIF3B, EIF3C, EIF3D, EIF3E, EIF3F, EIF3G, EIF3H, EIF3I, EIF3K, EIF3L, EIF3M, EIF4A3, EIF4G1, EMC1, EMC2, EMC3, EMC4, EMC7, EMC8, EMP3, ENDOD1, ENO1, EPB41, EPB42, EPS15, EPX, FBXO7, FLNA, FLOT1, FLOT2, FLVCR2, FN1, GAK, GAPDH, GAR1, GARS1, GBP2, GCH1, GET3, GET4, GLIPR2, GLO1, GLS, GLYAT, GMPR, GMPS, GNAS, GP2, GPX1, GSTP1, GTPBP1, GTPBP4, GYPA, GYPC, H1-2, H2AC1, H2AC6, H2BC18, H2BC21, H4C16, HBA1, HBB, HBD, HBE1, HBG1, HDAC1, HINT1, HMGB2, HNRNPF, HNRNPK, HPRT1, HSP90B1, HSPA1A, HSPA1B, HSPA2, HSPA8, HSPD1, HSPE1, IGF2R, ISYNA1, ITIH1, KAT2A, KEL, LCMT2, LDHA, LDHB, LSM3, LSM4, LYRM4, MBOAT2, MCM2, MCM3, MCM4, MCM5, MCM6, MCM7, MCMBP, MDH2, MED4, MORC1, MPO, MPP1, MSH6, MT-ATP6, NAPRT, NAT8, NCR1, NDC80, NFS1, NKX2-5, NMT1, NOL10, NOP56, NOP58, NPLOC4, NR2E3, NSF, NSUN3, NTF4, NUDC, NUTF2, OAT, OLA1, OSGEP, PABPC1, PABPN1, PAIP1, PANK1, PARK7, PCMT1, PDX1, PEPC, PES1, PEX19, PFN1, PGM1, PGM2, PHB1, PHB2, PIGO, PLVAP, PMS1, POLR2A, POLR2B, POLR2I, POLR2J, POTEE, PPA1, PPP2CB, PRDX2, PREB, PRKAR1A, PRL, PRMT1, PRMT5, PRPF19, PRPF31, PRPF8, PRSS3, PSD, PSMB1, PSMC1, PSMC2, PSMC3, PSMC4, PSMC5, PSMD14, PSMD3, PSMF1, PTBP1, PTGES3, PURA, RAB10, RAB18, RAB1B, RAB2A, RAB35, RAB6A, RAB7A, RAC1, RACK1, RAD51, RAN, RAP1A, RAP1B, RAP2A, RAP2B, RAPSN, REEP5, REXO2, RFC1, RFC2, RFC3, RFC4, RHAG, RHD, RPA1, RPL19, RPL21, RPL23, RPL27, RPL28, RPL29, RPL3, RPL31, RPL32, RPL36, RPL36A, RPL37A, RPL38, RPL4, RPL5, RPL6, RPLP1, RPN1, RPN2, RPS10, RPS11, RPS12, RPS15, RPS16, RPS18, RPS19, RPS2, RPS21, RPS24, RPS25, RPS3A, RPS4X, RPS9, RRM1, RTCB, RTN3, S100A4, SAMM50, SCFD1, SDHA, SDHD, SEC24A, SEC61A1, SEC62, SEC63, SELENBP1, SERPINA1, SERPINH1, SF3A2, SF3A3, SF3B3, SLC2A1, SLC35A2, SLC4A1, SMARCA1, SMC3, SNRNP200, SNRPA1, SNRPB2, SNRPC, SNRPD1, SNU13, SOD1, SOD2, SPC25, SPTB, SRP54, SRP68, SRPRB, STAT2, STK3, STOM, SUCLG1, SUMO1, SUPT4H1, SUPT5H, SUPT6H, TARS1, TCP1, TGM2, THOC2, TIMM44, TIMM50, TKT, TMCO1, TMEM171, TMOD1, TOMM40, TOP2A, TPM1, TPM3, TRA2B, TRAF3IP2, TRAPPC3, TRMT1, TSN, UBA1, UBA2, UFD1, UMPS, UQCR10, UQCRC1, UQCRC2, URM1, USP13, USP14, VAMP8, VCP, VIT, VMP1, VSIG8, VTN, WBP1, WIPI1, WNK3, WNT2, YWHAB, ZFYVE26
